Gene lists read by software from the paper's tables and supplementary files (Rummagene). Names were converted to human gene symbols, whatever the organism studied; row order is not kept.

Genes (11): DUSP6 PLAT SMAD3 CYP26A1 RGS16 EGR1 FLNB RBP1 DLK1 ATP7A RET
Column: 93-6602700a.nxml--Unnamed_0
Caption: genes with cDNA from three independent cell culture and treatment experiments. As shown in **Table 3**  Target gene fold induction by aRA in lung and breast cancer cells treated with 10 μM aRAGene descriptionRGS16RARβ2CYP26A1CRBP1ATP7ADUSP6EGR1RETPLATFLNBDLK1SMAD3

Paper: PMC2361573
